Gene lists read by software from the paper's tables and supplementary files (Rummagene). Names were converted to human gene symbols, whatever the organism studied; row order is not kept.

Genes (10): IL3, CXCL11, LIF, CCL27, IL10, IL17A, IL6R, IL5, MIF, IL18
Column: fimmu-15-1385654.nxml--Cytokines

Paper: PMC11073344
